Source: Rummagene, which extracts columns of genes from supplementary tables. Genes are given as human symbols even where the study used another organism, and not in the table's order.

Genes (2176): A1BG A3GALT2 AATF ABCA2 ABCA7 ABCB9 ABCC1 ABHD12B ABHD8 ABR ABT1 ACAP3 ACER1 ACKR3 ACOX3 ACOXL ACSF3 ACTA1 ACTL7B ACTR3B ACTRT2 ADAM8 ADAMTS10 ADAMTS15 ADAMTS20 ADAMTSL1 ADAMTSL2 ADAMTSL4 ADAP1 ADCY1 ADCY2 ADCY3 ADGRA1 ADGRA2 ADGRB1 ADGRB2 ADGRD1 ADGRG1 ADGRL3 ADGRL4 ADHFE1 ADM2 ADO ADRA1A ADRA2A ADRA2B AFAP1 AGAP1 AGAP2 AGGF1 AGO2 AGPAT2 AGPAT3 AGPAT4 AHNAK AJAP1 AK8 AKAP13 AKR7L ALCAM ALDH16A1 ALDH3B1 ALG10 ALG10B ALOX5AP ALPL ALPP ALX1 ALX3 ALX4 AMH AMZ1 ANK1 ANKH ANKRD11 ANKRD13B ANKRD23 ANKRD24 ANKRD33B ANKRD35 ANO10 ANO4 ANO7 ANTXR2 ANXA4 AP5Z1 APBA2 APBB1IP APC2 APCDD1 APCS APPL2 AQP2 ARAP1 ARAP3 ARC ARFIP1 ARHGAP23 ARHGAP25 ARHGAP29 ARHGAP39 ARHGAP45 ARHGAP9 ARHGDIG ARHGEF1 ARHGEF10 ARHGEF10L ARHGEF3 ARHGEF4 ARID1B ARID3A ARID3C ARK2C ARL5C ARL8B ARPC1B ARPP19 ARRDC1 ARRDC2 ASAP2 ASB18 ASCL5 ASIC1 ASIC2 ASIP ASTN1 ASXL2 ATG16L1 ATG16L2 ATOH1 ATP11A ATP13A3 ATP1A3 ATP4A ATP4B ATP5F1D ATP5MC2 ATP6V0A4 ATP8B2 ATP8B3 ATP9B ATXN10 AURKAIP1 AUTS2 AVP AVPR1A AXIN1 B3GNT2 B3GNT6 B4GALNT1 B4GALNT4 B4GALT2 B4GAT1 BAHCC1 BAIAP2 BAIAP3 BANP BARHL1 BARHL2 BARX1 BARX2 BCL11B BCL2 BCL2L11 BCR BEGAIN BEST3 BHMT BICRA BIN2 BLCAP BLM BMF BMP7 BMP8A BMP8B BNC2 BOD1L2 BOP1 BPTF BRD1 BRD9 BRF1 BRINP1 BRME1 BRPF3 BSND BST1 BST2 BSX BTBD17 BTBD9 BTN1A1 BUB3 C12orf42 C12orf56 C14orf39 C16orf54 C16orf95 C16orf96 C17orf107 C19orf33 C1QL1 C1QL4 C1QTNF1 C1QTNF12 C1orf116 C1orf141 C1orf162 C1orf198 C1orf87 C1orf94 C20orf203 C2CD2 C2CD2L C2CD4C C2CD4D C3orf22 C5AR2 C5orf52 C6orf132 CA4 CABLES1 CACNA1A CACNA1E CACNA1G CACNA1H CACNA2D4 CACUL1 CADM4 CALCB CALML3 CALN1 CAMK2D CAMK2N1 CAMKK1 CAMKK2 CAMKMT CAMTA1 CAND2 CAPN2 CAPRIN1 CARD11 CARD8 CARM1 CASP8 CASZ1 CAV2 CAVIN2 CBARP CBFA2T3 CBFB CBLN1 CBX4 CCDC167 CCDC177 CCDC181 CCDC187 CCDC28B CCDC60 CCDC81 CCDC85C CCDC88B CCK CCN1 CCNG2 CCNI2 CCR6 CD1A CD22 CD24 CD248 CD300A CD34 CD69 CD7 CD8A CDC42BPB CDC42EP1 CDC42EP4 CDC45 CDCA4 CDCP1 CDCP2 CDH12 CDH17 CDH22 CDH23 CDH26 CDH4 CDHR2 CDK2AP1 CDKN2A CDKN3 CDX2 CEACAM3 CEBPA CELF4 CELSR3 CENPA CENPB CEP170B CEP295NL CERKL CERS3 CFAP251 CFAP46 CFAP74 CFHR4 CGA CGB1 CGB5 CGB8 CHAF1A CHAT CHFR CHKA CHL1 CHLSN CHRNA4 CHRNB1 CHRNE CHST1 CHST11 CHST12 CHURC1-FNTB CIAO3 CIDEA CILP2 CIROZ CIRSR CITED4 CKLF-CMTM1 CLCN7 CLDN11 CLDN15 CLDN4 CLDN9 CLEC10A CLEC14A CLEC3A CLIC6 CLPTM1L CLUH CLYBL CNGB1 CNGB3 CNMD CNR1 CNST CNTFR CNTNAP3 COBL COL12A1 COL14A1 COL18A1 COL23A1 COL27A1 COL4A1 COL4A2 COL5A1 COL5A2 COL6A1 COL6A2 COLEC11 COMMD3-BMI1 COMMD4 CORO1A CORO1B COX16 COX7A1 COXFA4L2 CPAMD8 CPE CPLANE2 CPLX1 CPLX2 CPN1 CPNE5 CPNE7 CPXM1 CPXM2 CPZ CRACDL CRAMP1 CRB2 CRHBP CRIP1 CRIPTO CRTAC1 CRTC1 CRYAB CRYBG1 CRYGD CRYGN CSF3R CSMD1 CST9 CSTPP1 CTBP2 CTCFL CTDP1 CTNNA2 CTNNB1 CTR9 CTSD CTU1 CUEDC1 CUX1 CXCL5 CXXC5 CYB561 CYP1B1 CYP26C1 CYP27C1 CYP4F8 CYREN CYS1 CYTH2 CYTH3 CYTIP DAB2IP DACT2 DACT3 DAGLB DAP DBNDD1 DBP DBX1 DCBLD1 DCHS2 DCLK1 DCSTAMP DDAH1 DDAH2 DECR2 DEDD2 DEF6 DEFB118 DEFB134 DEGS2 DEMA1 DENND3 DENND6B DGKD DGKQ DGKZ DHH DIAPH1 DICER1 DIDO1 DIP2A DIP2B DIP2C DIS3L2 DLEU7 DLG2 DLGAP2 DLGAP3 DLL3 DLX1 DLX2 DLX4 DLX5 DMBX1 DMGDH DMRT1 DMRT2 DMRT3 DMRTA2 DNAH1 DNAH11 DNAH17 DNAH2 DNAH5 DNAH8 DNAJB6 DNM2 DNMT3A DOCK2 DOCK9 DOK3 DOT1L DPEP1 DPF1 DPP10 DPPA4 DPPA5 DPYS DRD4 DRD5 DSCAML1 DST DTX1 DTX4 DUOX1 DUOX2 DUOXA2 DUS1L DUSP15 DUSP2 DUSP29 DUSP4 DUSP8 DYNC1H1 DYNC2H1 DYNLT5 E2F3 E2F8 EBF2 EBF4 ECE1 ECHS1 ECRG4 EDARADD EDDM3A EED EEF1A2 EFNA1 EFNA2 EFNB2 EFR3A EFR3B EGFL7 EGFR EGR3 EHD1 EHD2 EHD3 EHD4 EID3 EIF4H EIF5 EIPR1 ELANE ELAVL4 ELF2 ELFN1 ELFN2 ELN ELSPBP1 EMB EMC10 EML3 EMP2 EMX1 EMX2 EN1 EN2 ENAH ENDOV ENG ENGASE ENO3 ENPP6 ENTREP2 EOMES EPAS1 EPB41L5 EPHA10 EPHA2 EPHA4 EPHA8 EPHB1 EPHB2 EPHX3 EPOP EPS15L1 EPS8 EPS8L1 EPS8L2 ERC1 ERCC6L2 ERG ERGIC1 ERI3 ERICH1 ERRFI1 ESPN ESR2 ESRRG ETS1 ETV3 ETV7 EVA1B EVI5 EVPL EVX1 EVX2 EXOC1L EXOC3 EXOC3L4 EXOC7 EYA1 F10 F7 FAAP20 FABP5 FABP6 FAM107B FAM163B FAM178B FAM193A FAM20A FAM20C FAM217A FAM53A FAM53B FAM78A FAM8A1 FANCA FANCC FBRSL1 FBXL13 FBXL16 FBXL18 FBXO17 FBXO41 FBXO42 FBXW11 FCGR1A FCGRT FCN1 FER1L6 FERD3L FERMT3 FEZ1 FEZF1 FEZF2 FFAR2 FGD2 FGD3 FGF12 FGF17 FGF5 FGF8 FGR FHAD1 FHIP1B FHL2 FIBCD1 FIBIN FIGNL1 FKRP FLG FLRT2 FLT1 FMNL1 FMO5 FNBP1 FOSL1 FOXA2 FOXB1 FOXB2 FOXC1 FOXD1 FOXD2 FOXD4 FOXE1 FOXF1 FOXF2 FOXI2 FOXK1 FOXL2 FOXN3 FOXO6 FOXP2 FOXP4 FOXQ1 FOXR1 FRAT1 FRMD1 FRMD4A FRZB FSCN1 FSCN2 FSTL3 FTCD FXYD6-FXYD2 FZD10 FZD2 FZD5 FZD8 FZD9 FZR1 GAA GABRB3 GABRG2 GAD1 GADD45A GADD45G GALK1 GALNT9 GAREM2 GAS6 GATA3 GATA4 GATA5 GATA6 GBP2 GBP4 GBX2 GCGR GCK GCNT2 GDF1 GDF6 GDI2 GDNF GEMIN7 GET4 GFOD1 GFRA1 GFRA2 GGT1 GH1 GHRHR GHSR GIPC3 GJA3 GJB6 GLI2 GLI3 GLIS3 GMDS GMEB2 GMNN GMPR GNAQ GNB1L GNB5 GNG13 GNG7 GP9 GPIHBP1 GPNMB GPR132 GPR25 GPR35 GPR39 GPR55 GPRC5B GPRIN1 GPSM3 GRAMD1A GRAMD4 GRB10 GREB1 GRID1 GRIK2 GRIK3 GRIK4 GRIN2D GRIN3B GRK2 GRK5 GRK6 GRM3 GRXCR2 GSC GSE1 GSS GSTM5 GUCA1A GXYLT1 GYPC GZMM H1-1 H2AJ H2BC11 H2BC6 H4C6 H4C8 H4C9 HAND1 HAS1 HCK HCN2 HDAC4 HELZ2 HENMT1 HERC2 HES2 HES3 HHEX HIC1 HIPK2 HIVEP3 HJV HK2 HLX HMCN1 HMGA1 HMX1 HMX2 HMX3 HNF1B HNF4G HNRNPUL1 HOMER3 HORMAD2 HOXA1 HOXA13 HOXA2 HOXA7 HOXA9 HOXB1 HOXB13 HOXB7 HOXC12 HOXC4 HOXC5 HOXD10 HOXD11 HOXD12 HOXD13 HOXD3 HOXD9 HPCAL1 HPCAL4 HPN HPSE2 HSF2BP HSF4 HSF5 HSH2D HSPA12B HSPA2 HSPBP1 HSPG2 HTATIP2 HTR1A HTR2A HTRA4 ICAM3 ICAM4 ICAM5 IDE IFFO1 IFITM10 IFITM3 IFITM5 IFNA8 IFT140 IFT38 IGDCC4 IGF2BP1 IGFALS IGLON5 IGSF3 IGSF9B IKZF1 IL17C IL17REL IL1R1 IL3 ILDR2 IMPA2 INHBB INKA1 INO80D INPP5A INPP5D INSIG1 INSRR INTS9 IQCJ-SCHIP1 IQSEC1 IQSEC3 IQUB IRAK1BP1 IRF2BP1 IRF2BPL IRX1 IRX2 IRX3 IRX4 IRX5 IRX6 ISG15 ISL1 ISL2 ISLR2 ITCH ITGAX ITGB2 ITGB4 ITGB7 ITPK1 ITPKA ITPRIP ITSN2 IZUMO1 JAG2 JAK3 JAKMIP1 JAKMIP3 JAM3 JDP2 JPH3 JPH4 JSRP1 KAZN KBTBD12 KCNAB2 KCNB1 KCNC2 KCNE3 KCNG2 KCNH2 KCNJ1 KCNJ12 KCNJ18 KCNJ3 KCNJ8 KCNK2 KCNN4 KCNQ1 KCNQ2 KCNQ4 KCNS1 KCNT1 KCP KCTD5 KDM4B KDR KHDC1 KIAA0513 KIAA0753 KIAA2012 KIF19 KIF21A KIF22 KIF26A KIF26B KIF3B KIF3C KIR2DL3 KIRREL3 KLC1 KLF14 KLF2 KLF4 KLHDC4 KLHDC7B KLHDC8A KLHL27 KLHL29 KLHL6 KLK11 KLK6 KMT5A KNDC1 KRABD3 KREMEN2 KRT18 KRT3 KRT7 KRT8 KRT80 KRT86 KRT9 KRTDAP KSR2 L1TD1 LACTBL1 LAG3 LAMA2 LAMA5 LAMC3 LAMP5 LAPTM5 LARGE1 LARGE2 LASP1 LAT2 LBR LBX1 LBX2 LCMT1 LCP1 LDLRAD3 LDLRAD4 LECT2 LEFTY1 LEFTY2 LGMN LHPP LHX1 LHX2 LHX3 LHX4 LHX5 LHX6 LHX8 LHX9 LILRA2 LILRB2 LILRB5 LIM2 LIMD1 LIMK1 LIMK2 LIN28B LMAN2 LMF1 LMF2 LMNB2 LMTK1 LMTK3 LMX1A LMX1B LOC124906010 LOC400499 LOXL2 LPAR5 LPCAT1 LRFN1 LRFN2 LRRC14 LRRC30 LRRC4B LRRC4C LRRIQ4 LRRK1 LRRN2 LSM14B LSM4 LTBP2 LTC4S LUC7L2 LXN LY6H LY6L LYNX1-SLURP2 LYPD5 LYZL2 M1AP MACROD1 MAD1L1 MADCAM1 MAF MAFA MAFB MAFG MAGI1 MAGI2 MAJIN MAN1C1 MAP2K2 MAP3K6 MAP3K7CL MAP3K8 MAPK14 MAPK8IP2 MAPKAPK2 MARCHF6 MAS1L MAST4 MATK MATN4 MBD1 MBIP MBP MCF2L MCHR2 MCIDAS MCPH1 MCTP2 MCUR1 MDGA1 MECOM MED13L MED16 MED26 MED27 MEGF11 MEGF6 MEGF8 MEIS1 MEIS2 METAP1D METAP2 METTL21A METTL22 MEX3A MFHAS1 MFNG MFSD12 MGARP MGAT4D MGAT5 MGAT5B MIB2 MICAL2 MICALL2 MIDN MIGA2 MINAR1 MISP MKX MLLT1 MLNR MLYCD MMEL1 MMP17 MN1 MNX1 MOB1A MOB3A MOB3B MORF4L1 MORN1 MOV10L1 MPL MRM1 MROH6 MRPL36 MRPS6 MS4A15 MSLN MSRA MSX1 MT1B MTAP MTCL1 MTDH MTPN MTUS1 MUC1 MUC2 MUC22 MUC4 MUC5AC MVB12B MYBL1 MYBPC1 MYCL MYF5 MYF6 MYH9 MYL5 MYL9 MYMK MYO15B MYO16 MYO1F MYO1G MYO1H MYO3A MYO5B MYO7A MYPOP MYRF MYT1 MYT1L NAA20 NAALADL1 NACC2 NAIF1 NAT2 NAV1 NAV2 NBEA NBEAL2 NBPF20 NCLN NCOA5 NCOR2 NCR1 NCR2 NDUFA10 NDUFAF6 NDUFS7 NDUFS8 NEFH NEFL NEFM NEK6 NEURL1 NEURL3 NEUROD1 NEUROD6 NEUROG1 NEUROG3 NFAM1 NFATC1 NFATC2 NFIA NFIB NFIX NFKBIL1 NHEJ1 NHERF2 NHLRC1 NINJ2 NKAPL NKD2 NKX1-1 NKX1-2 NKX2-1 NKX2-2 NKX2-3 NKX2-4 NKX2-5 NKX2-6 NKX2-8 NKX3-2 NKX6-1 NKX6-2 NLGN2 NLRC5 NLRP12 NLRP3 NLRP5 NLRP7 NLRP8 NODAL NOL4L NOS1 NOS3 NOTCH1 NOXA1 NOXRED1 NPAS3 NPFFR1 NPLOC4 NPR2 NPR3 NPTX1 NPY NR2E1 NR2F1 NR4A2 NR5A1 NR5A2 NRARP NRG3 NRN1 NRP2 NRROS NRTN NRXN2 NRXN3 NSD1 NSD2 NSMCE1 NSMF NT5M NTM NTN1 NTNG2 NTSR1 NTSR2 NUDT1 NUDT19 NUP62 NXPH1 NXPH2 NXPH4 OAZ2 OBSCN OGDHL OGFOD3 OGFR OLIG3 ONECUT1 ONECUT2 ONECUT3 OR10C1 OR10J1 OR11G2 OR1A1 OR1E1 OR2AT4 OR2S2 OR2Z1 OR4K14 OR7C1 OR7E24 OSR1 OSR2 OSTM1 OTOF OTOP3 OTP OTUD7A OTX1 OTX2 OXCT2 OXT P2RX1 P2RY2 PABPC1 PABPC3 PACS1 PADI2 PALD1 PALLD PAPLN PAPOLA PAPOLB PAPPA PARP11 PARP15 PARP8 PARVB PARVG PASK PAX1 PAX2 PAX3 PAX5 PAX6 PAX8 PAX9 PBX3 PBXIP1 PC PCBP3 PCDH15 PCDH17 PCDH8 PCDHA10 PCDHA11 PCDHA12 PCDHA13 PCDHA2 PCDHA3 PCDHA6 PCDHA7 PCDHA8 PCDHB10 PCDHB11 PCDHB12 PCDHB13 PCDHB14 PCDHB16 PCDHB2 PCDHB3 PCDHB4 PCDHB5 PCDHB6 PCDHB7 PCDHB8 PCDHB9 PCDHGA1 PCDHGA10 PCDHGA11 PCDHGA12 PCDHGA3 PCDHGA4 PCDHGA5 PCDHGA6 PCDHGA9 PCDHGB1 PCDHGB2 PCDHGB3 PCDHGB5 PCDHGB6 PCDHGB7 PCSK2 PCSK6 PDCD1 PDE10A PDE1C PDE2A PDE3A PDE4D PDE6B PDGFA PDGFB PDGFRA PDK2 PDPN PDX1 PDXDC1 PDXK PEAR1 PERCC1 PERM1 PEX14 PEX5L PGF PGM2 PHACTR1 PHACTR2 PHB2 PHF21B PHLDB1 PHLPP1 PHOX2A PHOX2B PHYHD1 PIEZO1 PIEZO2 PIGQ PIK3CD PIK3R1 PIP4K2A PIP5K1C PITPNM2 PITX1 PITX2 PITX3 PIWIL1 PKN1 PKNOX2 PKP1 PLAC8 PLCD3 PLCG2 PLCH1 PLCH2 PLD4 PLEC PLEKHA2 PLEKHA6 PLEKHG3 PLEKHG5 PLEKHG6 PLEKHH3 PLEKHN1 PLIN4 PLIN5 PLK5 PLPP2 PLXNA2 PLXNB2 PMVK PNMT PNPLA1 PNPLA6 PNPLA7 POLD1 POLE POLM POLR2E POLRMT POP4 POP7 POPDC2 POTEA POTEC POU3F2 PPFIA1 PPFIA4 PPP1R13L PPP1R15A PPP1R16A PPP1R3G PPP1R9B PPP2R2C PPP6R2 PRAC1 PRAME PRDM1 PRDM10 PRDM12 PRDM13 PRDM14 PRDM16 PRDM2 PRDM6 PRELID3A PRIMA1 PRKAG2 PRKAR1B PRKAR2B PRKCA PRKCH PRKCI PRKCZ PRKD2 PROCA1 PROP1 PRPH PRR15 PRR20G PRR36 PRR5L PRRT1B PRRT4 PRRX1 PRSS16 PRSS55 PRX PSD PSKH2 PSMB7 PSMG4 PTCH1 PTDSS2 PTF1A PTGER4 PTGR3 PTGS1 PTHLH PTK2 PTK6 PTMA PTP4A2 PTP4A3 PTPN1 PTPN2 PTPN6 PTPRCAP PTPRN2 PTPRU PTRH1 PTTG1IP PWWP3A PYCR1 QKI QPRT QRFP QRFPR QRICH2 QTGAL R3HDM4 RAB11FIP1 RAB11FIP3 RAB12 RAB14 RAB27A RAB40C RABL6 RACGAP1 RAD51B RADIL RALBP1 RALGDS RALGPS2 RAMP1 RAP1A RAP1GAP RAP1GAP2 RAPGEF1 RASA3 RASAL3 RASGEF1C RASSF1 RASSF2 RAVER2 RAX RB1 RBBP8NL RBFA RBFOX3 RBL1 RBM33 RBPMS RBSN RCBTB2 RDX REEP4 REEP6 RESP18 RFX2 RGL3 RGMA RGR RGS1 RGS10 RGS12 RGS20 RGS3 RHBDF2 RHBDL1 RHBDL3 RHBG RHCG RHOF RHOH RHPN1 RHPN2 RILPL1 RIN2 RIN3 RINL RIPPLY3 RMI2 RNASE1 RNF111 RNF122 RNF130 RNF166 RNF17 RNF207 RNF212 RNF220 RNF223 RNF224 RNF38 RNF39 RNF40 RNH1 ROPN1L RORB RPL22 RPL37A RPN1 RPS19BP1 RPS6KA1 RPS6KA2 RPTOR RPUSD1 RSPH6A RSPO2 RTL6 RTN2 RTN4R RTP5 RUFY4 RUNDC3A RUNX1 RUNX2 RXFP3 RXRA S100A7A S1PR4 S1PR5 SALL1 SALL3 SAMD11 SAMD12 SAMM50 SBK3 SBNO2 SBSPON SCAMP4 SCAND3 SCAPER SCARB1 SCARF2 SCN8A SCNN1A SCNN1D SCT SDC1 SDK1 SEC14L1 SECTM1 SEMA3B SEMA3G SEMA4B SEMA4D SEPSECS SEPTIN5 SEPTIN7 SEPTIN9 SERPINB1 SERPINB6 SERTAD2 SETBP1 SETD7 SEZ6L2 SFMBT2 SFN SFRP2 SFSWAP SFT2D1 SFTPD SGK1 SH2B3 SH2D3A SH2D3C SH3BP2 SH3BP5 SH3PXD2A SH3RF1 SH3RF3 SH3TC1 SHANK1 SHANK2 SHANK3 SHCBP1L SHH SHOX2 SHROOM1 SIGLEC6 SIGLECL1 SIM1 SIM2 SIPA1 SIRPA SIRT7 SIX1 SIX2 SIX3 SKA1 SKAP2 SKI SKOR1 SKOR2 SLC12A5 SLC12A7 SLC14A1 SLC15A3 SLC16A5 SLC17A6 SLC17A9 SLC19A1 SLC1A3 SLC1A6 SLC20A1 SLC20A2 SLC22A3 SLC23A2 SLC24A2 SLC24A3 SLC25A10 SLC26A8 SLC29A4 SLC2A14 SLC32A1 SLC35A3 SLC35D3 SLC35D4 SLC35G4 SLC38A10 SLC38A11 SLC38A2 SLC38A8 SLC39A11 SLC39A3 SLC41A2 SLC43A2 SLC45A4 SLC46A1 SLC4A10 SLC52A3 SLC6A17 SLC6A3 SLC6A4 SLC6A5 SLC7A1 SLCO1B3-SLCO1B7 SLCO4A1 SLCO5A1 SLFN11 SLFN12 SLFN12L SLFN13 SLURP2 SLX4 SLX9 SMAD3 SMAD7 SMARCA2 SMIM24 SMIM38 SMIM45 SMOC1 SMUG1 SNTG1 SNX29 SNX30 SNX8 SNX9 SOBP SOCS3 SOD3 SORBS1 SORBS2 SORCS2 SORD SOWAHA SOX11 SOX17 SOX6 SOX7 SOX8 SP6 SP8 SP9 SPATA18 SPATA21 SPATA2L SPATC1 SPATS1 SPDYA SPECC1L SPEF2 SPEG SPG7 SPI1 SPIB SPMAP2 SPN SPNS2 SPNS3 SPOCD1 SPP2 SPPL2B SPTBN1 SPTLC2 SRC SRCIN1 SRL SRMS SRRM4 SRXN1 SS18L1 SSB SSBP3 SSH2 SST SSTR1 ST18 ST8SIA1 STAB1 STAB2 STAP2 STAT3 STK10 STK11 STK24 STK3 STK40 STMN3 STMND1 STON2 STOX2 STRN4 STX3 STXBP6 SULF2 SULT2B1 SULT4A1 SUMO3 SUPT16H SUSD3 SYCE1 SYCP2L SYMPK SYNDIG1 SYNGAP1 SYNGR3 SYT14 SYT3 SYT7 SYTL1 TAC1 TAC4 TACC1 TADA3 TAF4 TAFA2 TAFA5 TAL1 TAS1R3 TBC1D10C TBC1D14 TBC1D16 TBC1D20 TBC1D28 TBC1D31 TBCA TBCD TBKBP1 TBPL2 TBR1 TBX1 TBX15 TBX18 TBX20 TBX3 TBX4 TBX5 TBXT TCAF1 TCEANC2 TCERG1L TCF21 TCF7L1 TCHH TCIRG1 TCL1A TCP11 TDRD10 TEDC2 TERF1 TERT TESC TESMIN TEX35 TF TFAP2A TFAP2B TFAP2C TFAP2D TFAP2E TGFB1I1 TGFBRAP1 TGM2 THPO THRAP3 THSD4 TIFAB TIGIT TIMP2 TLCD3A TLE1 TLE3 TLE5 TLR10 TLR5 TLX1 TLX2 TLX3 TM7SF2 TMC6 TMCC2 TMEM121 TMEM132E TMEM161B TMEM17 TMEM171 TMEM179 TMEM181 TMEM185B TMEM250 TMEM255B TMEM260 TMEM270 TMEM51 TMEM53 TMEM54 TMEM8B TMPRSS9 TMTC1 TNFRSF19 TNFRSF1B TNFRSF4 TNIP2 TNK1 TNNT3 TNR TNRC6C TNS1 TNS3 TNXB TOM1 TOP1MT TOR4A TP73 TPCN2 TPM1 TPPP TPSD1 TPST2 TRABD TRABD2B TRAF3 TRAF3IP3 TRAPPC10 TRAPPC9 TRH TRIM2 TRIM36 TRIM58 TRIM6 TRIM64C TRIM8 TRIO TRMT1 TRMT44 TRPM2 TRPM4 TRPM8 TRPS1 TRPV2 TRPV6 TSHZ3 TSLP TSN TSNARE1 TSPAN14 TSPAN17 TSPEAR TTBK1 TTC28 TTC34 TTC38 TTC6 TTC7B TTC8 TTC9 TTLL10 TTLL8 TUBB6 TULP1 TVP23A TWIST1 TWIST2 TWSG1 TXLNB TXN2 TXNRD1 UBAC2 UBD UBE2E1 UBE2G2 UBE2I UBE2K UBE2QL1 UBE3C UCKL1 UCN UHRF1 UHRF2 ULBP1 UNC13A UNC13D UNC5A UNCX UNKL URI1 USP10 USP12 USP2 USP29 USP3 USP36 USP4 USP42 USP43 USP54 UVRAG UXS1 VAMP5 VANGL1 VAPA VAV2 VAX1 VAX2 VILL VIPR2 VOPP1 VPS16 VPS26C VRK2 VSIG10L VSIG2 VSTM2B VSTM2L VSX1 VSX2 VWA1 VWA5B2 VWF VXN WAPL WDFY4 WDR11 WDR18 WDR24 WDR25 WDR41 WIPI2 WIZ WNK2 WNK4 WNT11 WNT3 WNT3A WNT5A WNT5B WNT6 WNT7A WNT7B WRAP73 WRNIP1 WSB1 WSCD2 WT1 WWOX XKR7 XPO6 XXYLT1 XYLT1 YAE1 YEATS2 YJU2B YPEL1 YTHDC1 YTHDF2 YWHAG ZAR1 ZBED11 ZBED4 ZBTB10 ZBTB16 ZBTB17 ZBTB42 ZBTB46 ZC2HC1C ZC3H12A ZC3H12D ZC3H18 ZC3H3 ZC3HAV1 ZCCHC14 ZCCHC2 ZDHHC1 ZDHHC11 ZDHHC14 ZDHHC19 ZDHHC22 ZDHHC24 ZFHX3 ZFP36 ZFP36L1 ZFP36L2 ZFP41 ZFP42 ZFP64 ZFPM1 ZGLP1 ZIC1 ZIC2 ZIC4 ZIC5 ZMYM1 ZMYND10 ZMYND11 ZNF100 ZNF148 ZNF154 ZNF175 ZNF219 ZNF251 ZNF253 ZNF273 ZNF318 ZNF341 ZNF382 ZNF385B ZNF418 ZNF420 ZNF503 ZNF507 ZNF516 ZNF518B ZNF519 ZNF529 ZNF532 ZNF536 ZNF541 ZNF543 ZNF551 ZNF559-ZNF177 ZNF564 ZNF565 ZNF577 ZNF618 ZNF648 ZNF676 ZNF678 ZNF703 ZNF706 ZNF709 ZNF710 ZNF718 ZNF729 ZNF732 ZNF777 ZNF782 ZNF90 ZNRF3 ZPBP ZSCAN1 ZSCAN18 ZSCAN25 ZZEF1
Column: 43018_2022_415_MOESM8_ESM.xlsx-Extended_Data_Fig_1e-ENSEMBL; 43018_2022_415_MOESM8_ESM.xlsx-Extended_Data_Fig_1f-ENSEMBL

Genes (2182): A1BG A3GALT2 AATF ABCA2 ABCA7 ABCB9 ABCC1 ABHD12B ABHD8 ABR ABT1 ACAP3 ACER1 ACKR3 ACOX3 ACOXL ACSF3 ACTA1 ACTL7B ACTR3B ACTRT2 ADAM8 ADAMTS10 ADAMTS15 ADAMTS20 ADAMTSL1 ADAMTSL2 ADAMTSL4 ADAP1 ADCY1 ADCY2 ADCY3 ADGRA1 ADGRA2 ADGRB1 ADGRB2 ADGRD1 ADGRG1 ADGRL3 ADGRL4 ADHFE1 ADM2 ADO ADRA1A ADRA2A ADRA2B AFAP1 AGAP1 AGAP2 AGGF1 AGO2 AGPAT2 AGPAT3 AGPAT4 AHNAK AHRR AJAP1 AK8 AKAP13 AKR7L ALCAM ALDH16A1 ALDH3B1 ALG10 ALG10B ALOX5AP ALPL ALPP ALX1 ALX3 ALX4 AMH AMZ1 ANK1 ANKH ANKRD11 ANKRD13B ANKRD23 ANKRD24 ANKRD33B ANKRD35 ANO10 ANO4 ANO7 ANTXR2 ANXA4 AP5Z1 APBA2 APBB1IP APC2 APCDD1 APCS APPL2 AQP2 ARAP1 ARAP3 ARC ARFIP1 ARHGAP23 ARHGAP25 ARHGAP29 ARHGAP39 ARHGAP45 ARHGAP9 ARHGDIG ARHGEF1 ARHGEF10 ARHGEF10L ARHGEF3 ARHGEF4 ARID1B ARID3A ARID3C ARK2C ARL5C ARL8B ARPC1B ARPP19 ARRDC1 ARRDC2 ASAP2 ASB18 ASCL5 ASIC1 ASIC2 ASIP ASTN1 ASXL2 ATG16L1 ATG16L2 ATOH1 ATP11A ATP13A3 ATP1A3 ATP4A ATP4B ATP5F1D ATP5MC2 ATP6V0A4 ATP8B2 ATP8B3 ATP9B ATXN10 AURKAIP1 AUTS2 AVP AVPR1A AXIN1 B3GNT2 B3GNT6 B4GALNT1 B4GALNT4 B4GALT2 B4GAT1 BAHCC1 BAIAP2 BAIAP3 BANP BARHL1 BARHL2 BARX1 BARX2 BCL11B BCL2 BCL2L11 BCR BEGAIN BEST3 BHMT BICRA BIN2 BLCAP BLM BMF BMP7 BMP8A BMP8B BNC2 BOD1L2 BOP1 BPTF BRD1 BRD9 BRF1 BRINP1 BRME1 BRPF3 BSND BST1 BST2 BSX BTBD17 BTBD9 BTN1A1 BUB1B-PAK6 BUB3 C12orf42 C12orf56 C14orf39 C16orf54 C16orf95 C16orf96 C17orf107 C19orf33 C1QL1 C1QL4 C1QTNF1 C1QTNF12 C1orf116 C1orf141 C1orf162 C1orf198 C1orf87 C1orf94 C20orf203 C2CD2 C2CD2L C2CD4C C2CD4D C3orf22 C5AR2 C5orf52 C6orf132 CA4 CABLES1 CACNA1A CACNA1E CACNA1G CACNA1H CACNA2D4 CACUL1 CADM4 CALCB CALML3 CALN1 CAMK2D CAMK2N1 CAMKK1 CAMKK2 CAMKMT CAMTA1 CAND2 CAPN2 CAPRIN1 CARD11 CARD8 CARM1 CASP8 CASZ1 CAV2 CAVIN2 CBARP CBFA2T3 CBFB CBLN1 CBX4 CCDC167 CCDC177 CCDC181 CCDC187 CCDC28B CCDC60 CCDC81 CCDC85C CCDC88B CCK CCN1 CCNG2 CCNI2 CCR6 CD1A CD22 CD24 CD248 CD300A CD34 CD69 CD7 CD8A CDC42BPB CDC42EP1 CDC42EP4 CDC45 CDCA4 CDCP1 CDCP2 CDH12 CDH17 CDH22 CDH23 CDH26 CDH4 CDHR2 CDK2AP1 CDKN2A CDKN3 CDX2 CEACAM3 CEBPA CELF4 CELSR3 CENPA CENPB CEP170B CEP295NL CERKL CERS3 CFAP251 CFAP46 CFAP74 CFHR4 CGA CGB1 CGB5 CGB8 CHAF1A CHAT CHFR CHKA CHL1 CHLSN CHRNA4 CHRNB1 CHRNE CHST1 CHST11 CHST12 CHURC1-FNTB CIAO3 CIDEA CILP2 CIROZ CIRSR CITED4 CKLF-CMTM1 CLCN7 CLDN11 CLDN15 CLDN4 CLDN9 CLEC10A CLEC14A CLEC3A CLIC6 CLPTM1L CLUH CLYBL CNGB1 CNGB3 CNMD CNR1 CNST CNTFR CNTNAP3 COBL COL12A1 COL14A1 COL18A1 COL23A1 COL27A1 COL4A1 COL4A2 COL5A1 COL5A2 COL6A1 COL6A2 COLEC11 COMMD3-BMI1 COMMD4 CORO1A CORO1B COX16 COX7A1 COXFA4L2 CPAMD8 CPE CPLANE2 CPLX1 CPLX2 CPN1 CPNE5 CPNE7 CPXM1 CPXM2 CPZ CRACDL CRAMP1 CRB2 CRHBP CRIP1 CRIPTO CRTAC1 CRTC1 CRYAB CRYBG1 CRYGD CRYGN CSF3R CSMD1 CST9 CSTPP1 CTBP2 CTCFL CTDP1 CTNNA2 CTNNB1 CTR9 CTSD CTU1 CUEDC1 CUX1 CXCL5 CXXC5 CYB561 CYP1B1 CYP26C1 CYP27C1 CYP2B6 CYP4F8 CYREN CYS1 CYTH2 CYTH3 CYTIP DAB2IP DACT2 DACT3 DAGLB DAP DBNDD1 DBP DBX1 DCBLD1 DCHS2 DCLK1 DCSTAMP DDAH1 DDAH2 DECR2 DEDD2 DEF6 DEFB118 DEFB134 DEGS2 DEMA1 DENND3 DENND6B DGKD DGKQ DGKZ DHH DIAPH1 DICER1 DIDO1 DIP2A DIP2B DIP2C DIS3L2 DLEU7 DLG2 DLGAP2 DLGAP3 DLL3 DLX1 DLX2 DLX4 DLX5 DMBX1 DMGDH DMRT1 DMRT2 DMRT3 DMRTA2 DNAH1 DNAH11 DNAH17 DNAH2 DNAH5 DNAH8 DNAJB6 DNM2 DNMT3A DOCK2 DOCK9 DOK3 DOT1L DPEP1 DPF1 DPP10 DPPA4 DPPA5 DPYS DRD4 DRD5 DSCAML1 DST DTX1 DTX4 DUOX1 DUOX2 DUOXA2 DUS1L DUSP15 DUSP2 DUSP29 DUSP4 DUSP8 DYNC1H1 DYNC2H1 DYNLT5 E2F3 E2F8 EBF2 EBF4 ECE1 ECHS1 ECRG4 EDARADD EDDM3A EED EEF1A2 EFNA1 EFNA2 EFNB2 EFR3A EFR3B EGFL7 EGFR EGR3 EHD1 EHD2 EHD3 EHD4 EID3 EIF4H EIF5 EIPR1 ELANE ELAVL4 ELF2 ELFN1 ELFN2 ELN ELSPBP1 EMB EMC10 EML3 EMP2 EMX1 EMX2 EN1 EN2 ENAH ENDOV ENG ENGASE ENO3 ENPP6 ENTREP2 EOMES EPAS1 EPB41L5 EPHA10 EPHA2 EPHA4 EPHA8 EPHB1 EPHB2 EPHX3 EPOP EPS15L1 EPS8 EPS8L1 EPS8L2 ERC1 ERCC6L2 ERG ERGIC1 ERI3 ERICH1 ERRFI1 ESPN ESR2 ESRRG ETS1 ETV3 ETV7 EVA1B EVI5 EVPL EVX1 EVX2 EXOC1L EXOC3 EXOC3L4 EXOC7 EYA1 F10 F7 FAAP20 FABP5 FABP6 FAM107B FAM163B FAM178B FAM193A FAM20A FAM20C FAM217A FAM53A FAM53B FAM78A FAM8A1 FANCA FANCC FBRSL1 FBXL13 FBXL16 FBXL18 FBXO17 FBXO41 FBXO42 FBXW11 FCGR1A FCGRT FCN1 FER1L6 FERD3L FERMT3 FEZ1 FEZF1 FEZF2 FFAR2 FGD2 FGD3 FGF12 FGF17 FGF5 FGF8 FGR FHAD1 FHIP1B FHL2 FIBCD1 FIBIN FIGNL1 FKRP FLG FLRT2 FLT1 FMNL1 FMO5 FNBP1 FOSL1 FOXA2 FOXB1 FOXB2 FOXC1 FOXD1 FOXD2 FOXD4 FOXE1 FOXF1 FOXF2 FOXI2 FOXK1 FOXL2 FOXN3 FOXO6 FOXP2 FOXP4 FOXQ1 FOXR1 FRAT1 FRMD1 FRMD4A FRZB FSCN1 FSCN2 FSTL3 FTCD FXYD6-FXYD2 FZD10 FZD2 FZD5 FZD8 FZD9 FZR1 GAA GABRB3 GABRG2 GAD1 GADD45A GADD45G GALK1 GALNT9 GAREM2 GAS6 GATA3 GATA4 GATA5 GATA6 GBP2 GBP4 GBX2 GCGR GCK GCNT2 GDF1 GDF6 GDI2 GDNF GEMIN7 GET4 GFOD1 GFRA1 GFRA2 GGT1 GH1 GHRHR GHSR GIPC3 GJA3 GJB6 GLI2 GLI3 GLIS3 GMDS GMEB2 GMNN GMPR GNAQ GNB1L GNB5 GNG13 GNG7 GP9 GPIHBP1 GPNMB GPR132 GPR25 GPR35 GPR39 GPR55 GPRC5B GPRIN1 GPSM3 GRAMD1A GRAMD4 GRB10 GREB1 GRID1 GRIK2 GRIK3 GRIK4 GRIN2D GRIN3B GRK2 GRK5 GRK6 GRM3 GRXCR2 GSC GSE1 GSS GSTM5 GUCA1A GXYLT1 GYPC GZMM H1-1 H2AJ H2BC11 H2BC6 H4C6 H4C8 H4C9 HAND1 HAS1 HCK HCN2 HDAC4 HELZ2 HENMT1 HERC2 HES2 HES3 HHEX HIC1 HIPK2 HIVEP3 HJV HK2 HLX HMCN1 HMGA1 HMX1 HMX2 HMX3 HNF1B HNF4G HNRNPUL1 HOMER3 HORMAD2 HOXA1 HOXA13 HOXA2 HOXA7 HOXA9 HOXB1 HOXB13 HOXB7 HOXC12 HOXC4 HOXC5 HOXD10 HOXD11 HOXD12 HOXD13 HOXD3 HOXD9 HPCAL1 HPCAL4 HPN HPSE2 HSF2BP HSF4 HSF5 HSH2D HSPA12B HSPA2 HSPBP1 HSPG2 HTATIP2 HTR1A HTR2A HTRA4 ICAM3 ICAM4 ICAM5 IDE IFFO1 IFITM10 IFITM3 IFITM5 IFNA8 IFT140 IFT38 IGDCC4 IGF2BP1 IGFALS IGLON5 IGSF3 IGSF9B IKZF1 IL17C IL17REL IL1R1 IL3 ILDR2 IMPA2 INHBB INKA1 INO80D INPP5A INPP5D INSIG1 INSRR INTS9 IQCJ-SCHIP1 IQSEC1 IQSEC3 IQUB IRAK1BP1 IRF2BP1 IRF2BPL IRX1 IRX2 IRX3 IRX4 IRX5 IRX6 ISG15 ISL1 ISL2 ISLR2 ITCH ITGAX ITGB2 ITGB4 ITGB7 ITPK1 ITPKA ITPRIP ITSN2 IZUMO1 JAG2 JAK3 JAKMIP1 JAKMIP3 JAM3 JDP2 JPH3 JPH4 JSRP1 KAZN KBTBD12 KCNAB2 KCNB1 KCNC2 KCNE3 KCNG2 KCNH2 KCNJ1 KCNJ12 KCNJ18 KCNJ3 KCNJ8 KCNK2 KCNN4 KCNQ1 KCNQ2 KCNQ4 KCNS1 KCNT1 KCP KCTD5 KDM4B KDR KHDC1 KIAA0513 KIAA0753 KIAA2012 KIF19 KIF21A KIF22 KIF26A KIF26B KIF3B KIF3C KIR2DL3 KIRREL3 KLC1 KLF14 KLF2 KLF4 KLHDC4 KLHDC7B KLHDC8A KLHL27 KLHL29 KLHL6 KLK11 KLK6 KMT5A KNDC1 KRABD3 KREMEN2 KRT18 KRT3 KRT7 KRT8 KRT80 KRT86 KRT9 KRTDAP KSR2 L1TD1 LACTBL1 LAG3 LAMA2 LAMA5 LAMC3 LAMP5 LAPTM5 LARGE1 LARGE2 LASP1 LAT2 LBR LBX1 LBX2 LCMT1 LCP1 LDLRAD3 LDLRAD4 LECT2 LEFTY1 LEFTY2 LGMN LHPP LHX1 LHX2 LHX3 LHX4 LHX5 LHX6 LHX8 LHX9 LILRA2 LILRB2 LILRB5 LIM2 LIMD1 LIMK1 LIMK2 LIN28B LMAN2 LMF1 LMF2 LMNB2 LMTK1 LMTK3 LMX1A LMX1B LOC400499 LOXL2 LPAR5 LPCAT1 LRFN1 LRFN2 LRRC14 LRRC30 LRRC4B LRRC4C LRRIQ4 LRRK1 LRRN2 LSM14B LSM4 LTBP2 LTC4S LUC7L2 LXN LY6H LY6L LYNX1-SLURP2 LYPD5 LYZL2 M1AP MACROD1 MAD1L1 MADCAM1 MAF MAFA MAFB MAFG MAGI1 MAGI2 MAJIN MAN1C1 MAP2K2 MAP3K6 MAP3K7CL MAP3K8 MAPK14 MAPK8IP2 MAPKAPK2 MARCHF6 MAS1L MAST4 MATK MATN4 MBD1 MBIP MBP MCF2L MCHR2 MCIDAS MCPH1 MCTP2 MCUR1 MDGA1 MECOM MED13L MED16 MED26 MED27 MEGF11 MEGF6 MEGF8 MEIS1 MEIS2 METAP1D METAP2 METTL21A METTL22 MEX3A MFHAS1 MFNG MFSD12 MGARP MGAT4D MGAT5 MGAT5B MIB2 MICAL2 MICALL2 MIDN MIGA2 MINAR1 MISP MKX MLLT1 MLNR MLYCD MMEL1 MMP17 MN1 MNX1 MOB1A MOB3A MOB3B MORF4L1 MORN1 MOV10L1 MPL MRM1 MROH6 MRPL36 MRPS6 MS4A15 MSLN MSRA MSX1 MT1B MTAP MTCL1 MTDH MTPN MTUS1 MUC1 MUC2 MUC22 MUC4 MUC5AC MVB12B MYBL1 MYBPC1 MYCL MYF5 MYF6 MYH9 MYL5 MYL9 MYMK MYO15B MYO16 MYO1F MYO1G MYO1H MYO3A MYO5B MYO7A MYPOP MYRF MYT1 MYT1L NAA20 NAALADL1 NACC2 NAIF1 NAT2 NAV1 NAV2 NBEA NBEAL2 NBPF20 NCLN NCOA5 NCOR2 NCR1 NCR2 NDUFA10 NDUFAF6 NDUFS7 NDUFS8 NEFH NEFL NEFM NEK6 NEURL1 NEURL3 NEUROD1 NEUROD6 NEUROG1 NEUROG3 NFAM1 NFATC1 NFATC2 NFIA NFIB NFIX NFKBIL1 NHEJ1 NHERF2 NHLRC1 NINJ2 NKAPL NKD2 NKX1-1 NKX1-2 NKX2-1 NKX2-2 NKX2-3 NKX2-4 NKX2-5 NKX2-6 NKX2-8 NKX3-2 NKX6-1 NKX6-2 NLGN2 NLRC5 NLRP12 NLRP3 NLRP5 NLRP7 NLRP8 NODAL NOL4L NOS1 NOS3 NOTCH1 NOXA1 NOXRED1 NPAS3 NPFFR1 NPLOC4 NPR2 NPR3 NPTX1 NPY NR2E1 NR2F1 NR4A2 NR5A1 NR5A2 NRARP NRG3 NRN1 NRP2 NRROS NRTN NRXN2 NRXN3 NSD1 NSD2 NSMCE1 NSMF NT5M NTM NTN1 NTNG2 NTSR1 NTSR2 NUDT1 NUDT19 NUP62 NXPH1 NXPH2 NXPH4 OAZ2 OBSCN OGDHL OGFOD3 OGFR OLIG3 ONECUT1 ONECUT2 ONECUT3 OR10C1 OR10J1 OR11G2 OR1A1 OR1E1 OR2AT4 OR2S2 OR2Z1 OR4K14 OR7C1 OR7E24 OSR1 OSR2 OSTM1 OTOF OTOP3 OTP OTUD7A OTX1 OTX2 OXCT2 OXT P2RX1 P2RY2 PABPC1 PABPC3 PACS1 PADI2 PALD1 PALLD PAPLN PAPOLA PAPOLB PAPPA PARP11 PARP15 PARP8 PARVB PARVG PASK PAX1 PAX2 PAX3 PAX5 PAX6 PAX8 PAX9 PBX3 PBXIP1 PC PCBP3 PCDH15 PCDH17 PCDH8 PCDHA10 PCDHA11 PCDHA12 PCDHA13 PCDHA2 PCDHA3 PCDHA6 PCDHA7 PCDHA8 PCDHB10 PCDHB11 PCDHB12 PCDHB13 PCDHB14 PCDHB16 PCDHB2 PCDHB3 PCDHB4 PCDHB5 PCDHB6 PCDHB7 PCDHB8 PCDHB9 PCDHGA1 PCDHGA10 PCDHGA11 PCDHGA12 PCDHGA3 PCDHGA4 PCDHGA5 PCDHGA6 PCDHGA9 PCDHGB1 PCDHGB2 PCDHGB3 PCDHGB5 PCDHGB6 PCDHGB7 PCSK2 PCSK6 PDCD1 PDE10A PDE1C PDE2A PDE3A PDE4D PDE6B PDGFA PDGFB PDGFRA PDK2 PDPN PDX1 PDXDC1 PDXK PEAR1 PERCC1 PERM1 PEX14 PEX5L PGF PGM2 PHACTR1 PHACTR2 PHB2 PHF21B PHLDB1 PHLPP1 PHOSPHO2-KLHL23 PHOX2A PHOX2B PHYHD1 PIEZO1 PIEZO2 PIGQ PIK3CD PIK3R1 PIP4K2A PIP5K1C PITPNM2 PITX1 PITX2 PITX3 PIWIL1 PKN1 PKNOX2 PKP1 PLAC8 PLCD3 PLCG2 PLCH1 PLCH2 PLD4 PLEC PLEKHA2 PLEKHA6 PLEKHG3 PLEKHG5 PLEKHG6 PLEKHH3 PLEKHN1 PLIN4 PLIN5 PLK5 PLPP2 PLXNA2 PLXNB2 PMVK PNMT PNPLA1 PNPLA6 PNPLA7 POLD1 POLE POLM POLR2E POLRMT POP4 POP7 POPDC2 POTEA POTEC POU3F2 PPFIA1 PPFIA4 PPP1R13L PPP1R15A PPP1R16A PPP1R3G PPP1R9B PPP2R2C PPP6R2 PRAC1 PRAME PRDM1 PRDM10 PRDM12 PRDM13 PRDM14 PRDM16 PRDM2 PRDM6 PRELID3A PRIMA1 PRKAG2 PRKAR1B PRKAR2B PRKCA PRKCH PRKCI PRKCZ PRKD2 PROCA1 PROP1 PRPH PRR15 PRR20G PRR36 PRR5L PRRT1B PRRT4 PRRX1 PRSS16 PRSS55 PRX PSD PSKH2 PSMB7 PSMG4 PTCH1 PTDSS2 PTF1A PTGER4 PTGR3 PTGS1 PTHLH PTK2 PTK6 PTMA PTP4A2 PTP4A3 PTPN1 PTPN2 PTPN6 PTPRCAP PTPRN2 PTPRU PTRH1 PTTG1IP PWWP3A PYCR1 QKI QPRT QRFP QRFPR QRICH2 QTGAL R3HDM4 RAB11FIP1 RAB11FIP3 RAB12 RAB14 RAB27A RAB40C RABL6 RACGAP1 RAD51B RADIL RALBP1 RALGDS RALGPS2 RAMP1 RAP1A RAP1GAP RAP1GAP2 RAPGEF1 RASA3 RASAL3 RASGEF1C RASSF1 RASSF2 RAVER2 RAX RB1 RBBP8NL RBFA RBFOX3 RBL1 RBM33 RBPMS RBSN RCBTB2 RDX REEP4 REEP6 RESP18 RFX2 RGL3 RGMA RGR RGS1 RGS10 RGS12 RGS20 RGS3 RHBDF2 RHBDL1 RHBDL3 RHBG RHCG RHOF RHOH RHPN1 RHPN2 RILPL1 RIN2 RIN3 RINL RIPPLY3 RMI2 RNASE1 RNF111 RNF122 RNF130 RNF166 RNF17 RNF207 RNF212 RNF220 RNF223 RNF224 RNF38 RNF39 RNF40 RNH1 ROPN1L RORB RPL22 RPL37A RPN1 RPS19BP1 RPS6KA1 RPS6KA2 RPTOR RPUSD1 RSPH6A RSPO2 RTL6 RTN2 RTN4R RTP5 RUFY4 RUNDC3A RUNX1 RUNX2 RXFP3 RXRA S100A7A S1PR4 S1PR5 SALL1 SALL3 SAMD11 SAMD12 SAMM50 SBK3 SBNO2 SBSPON SCAMP4 SCAND3 SCAPER SCARB1 SCARF2 SCN8A SCNN1A SCNN1D SCT SDC1 SDK1 SEC14L1 SECTM1 SEMA3B SEMA3G SEMA4B SEMA4D SEPSECS SEPTIN5 SEPTIN7 SEPTIN9 SERPINB1 SERPINB6 SERTAD2 SETBP1 SETD7 SEZ6L2 SFMBT2 SFN SFRP2 SFSWAP SFT2D1 SFTPD SGK1 SH2B3 SH2D3A SH2D3C SH3BP2 SH3BP5 SH3PXD2A SH3RF1 SH3RF3 SH3TC1 SHANK1 SHANK2 SHANK3 SHCBP1L SHH SHOX2 SHROOM1 SIGLEC6 SIGLECL1 SIM1 SIM2 SIPA1 SIRPA SIRT7 SIX1 SIX2 SIX3 SKA1 SKAP2 SKI SKOR1 SKOR2 SLC12A5 SLC12A7 SLC14A1 SLC15A3 SLC16A5 SLC17A6 SLC17A9 SLC19A1 SLC1A3 SLC1A6 SLC20A1 SLC20A2 SLC22A3 SLC23A2 SLC24A2 SLC24A3 SLC25A10 SLC26A8 SLC29A4 SLC2A14 SLC32A1 SLC35A3 SLC35D3 SLC35D4 SLC35G4 SLC38A10 SLC38A11 SLC38A2 SLC38A8 SLC39A11 SLC39A3 SLC41A2 SLC43A2 SLC45A4 SLC46A1 SLC4A10 SLC52A3 SLC6A17 SLC6A3 SLC6A4 SLC6A5 SLC7A1 SLCO1B3-SLCO1B7 SLCO4A1 SLCO5A1 SLFN11 SLFN12 SLFN12L SLFN13 SLURP2 SLX4 SLX9 SMAD3 SMAD7 SMARCA2 SMIM24 SMIM35 SMIM38 SMIM45 SMOC1 SMUG1 SNTG1 SNX29 SNX30 SNX8 SNX9 SOBP SOCS3 SOD3 SORBS1 SORBS2 SORCS2 SORD SOWAHA SOX11 SOX17 SOX6 SOX7 SOX8 SP6 SP8 SP9 SPATA18 SPATA21 SPATA2L SPATC1 SPATS1 SPDYA SPECC1L SPEF2 SPEG SPG7 SPI1 SPIB SPMAP2 SPN SPNS2 SPNS3 SPOCD1 SPP2 SPPL2B SPTBN1 SPTLC2 SRC SRCIN1 SRL SRMS SRRM4 SRXN1 SS18L1 SSB SSBP3 SSH2 SST SSTR1 ST18 ST8SIA1 STAB1 STAB2 STAP2 STAT3 STK10 STK11 STK24 STK3 STK40 STMN3 STMND1 STON2 STOX2 STRN4 STX3 STXBP6 SULF2 SULT2B1 SULT4A1 SUMO3 SUPT16H SUSD3 SYCE1 SYCP2L SYMPK SYNDIG1 SYNGAP1 SYNGR3 SYT14 SYT3 SYT7 SYTL1 TAC1 TAC4 TACC1 TADA3 TAF4 TAFA2 TAFA5 TAL1 TAS1R3 TBC1D10C TBC1D14 TBC1D16 TBC1D20 TBC1D28 TBC1D31 TBC1D7-LOC100130357 TBCA TBCD TBKBP1 TBPL2 TBR1 TBX1 TBX15 TBX18 TBX20 TBX3 TBX4 TBX5 TBXT TCAF1 TCEANC2 TCERG1L TCF21 TCF7L1 TCHH TCIRG1 TCL1A TCP11 TDRD10 TEDC2 TERF1 TERT TESC TESMIN TEX35 TF TFAP2A TFAP2B TFAP2C TFAP2D TFAP2E TGFB1I1 TGFBRAP1 TGM2 THPO THRAP3 THSD4 TIFAB TIGIT TIMP2 TLCD3A TLE1 TLE3 TLE5 TLR10 TLR5 TLX1 TLX2 TLX3 TM7SF2 TMC6 TMCC2 TMEM121 TMEM132E TMEM161B TMEM17 TMEM171 TMEM179 TMEM181 TMEM185B TMEM250 TMEM255B TMEM260 TMEM270 TMEM51 TMEM53 TMEM54 TMEM8B TMPRSS9 TMTC1 TNFRSF19 TNFRSF1B TNFRSF4 TNIP2 TNK1 TNNT3 TNR TNRC6C TNS1 TNS3 TNXB TOM1 TOP1MT TOR4A TP73 TPCN2 TPM1 TPPP TPSD1 TPST2 TRABD TRABD2B TRAF3 TRAF3IP3 TRAPPC10 TRAPPC9 TRH TRIM2 TRIM36 TRIM58 TRIM6 TRIM64C TRIM8 TRIO TRMT1 TRMT44 TRPM2 TRPM4 TRPM8 TRPS1 TRPV2 TRPV6 TSHZ3 TSLP TSN TSNARE1 TSPAN14 TSPAN17 TSPEAR TTBK1 TTC28 TTC34 TTC38 TTC6 TTC7B TTC8 TTC9 TTLL10 TTLL8 TUBB6 TULP1 TVP23A TWIST1 TWIST2 TWSG1 TXLNB TXN2 TXNRD1 UBAC2 UBD UBE2E1 UBE2G2 UBE2I UBE2K UBE2QL1 UBE3C UCKL1 UCN UHRF1 UHRF2 ULBP1 UNC13A UNC13D UNC5A UNCX UNKL URI1 USP10 USP12 USP2 USP29 USP3 USP36 USP4 USP42 USP43 USP54 UVRAG UXS1 VAMP5 VANGL1 VAPA VAV2 VAX1 VAX2 VILL VIPR2 VOPP1 VPS16 VPS26C VRK2 VSIG10L VSIG2 VSTM2B VSTM2L VSX1 VSX2 VWA1 VWA5B2 VWF VXN WAPL WDFY4 WDR11 WDR18 WDR24 WDR25 WDR41 WIPI2 WIZ WNK2 WNK4 WNT11 WNT3 WNT3A WNT5A WNT5B WNT6 WNT7A WNT7B WRAP73 WRNIP1 WSB1 WSCD2 WT1 WWOX XKR7 XPO6 XXYLT1 XYLT1 YAE1 YEATS2 YJU2B YPEL1 YTHDC1 YTHDF2 YWHAG ZAR1 ZBED11 ZBED4 ZBTB10 ZBTB16 ZBTB17 ZBTB42 ZBTB46 ZC2HC1C ZC3H12A ZC3H12D ZC3H18 ZC3H3 ZC3HAV1 ZCCHC14 ZCCHC2 ZDHHC1 ZDHHC11 ZDHHC14 ZDHHC19 ZDHHC22 ZDHHC24 ZFHX3 ZFP36 ZFP36L1 ZFP36L2 ZFP41 ZFP42 ZFP64 ZFPM1 ZGLP1 ZIC1 ZIC2 ZIC4 ZIC5 ZMYM1 ZMYND10 ZMYND11 ZNF100 ZNF148 ZNF154 ZNF175 ZNF219 ZNF251 ZNF253 ZNF273 ZNF318 ZNF341 ZNF382 ZNF385B ZNF418 ZNF420 ZNF503 ZNF507 ZNF516 ZNF518B ZNF519 ZNF529 ZNF532 ZNF536 ZNF541 ZNF543 ZNF551 ZNF559-ZNF177 ZNF564 ZNF565 ZNF577 ZNF618 ZNF648 ZNF664-RFLNA ZNF676 ZNF678 ZNF703 ZNF706 ZNF709 ZNF710 ZNF718 ZNF729 ZNF732 ZNF777 ZNF782 ZNF90 ZNRF3 ZPBP ZSCAN1 ZSCAN18 ZSCAN25 ZZEF1
Column: 43018_2022_415_MOESM8_ESM.xlsx-Extended_Data_Fig_1e-SYMBOL; 43018_2022_415_MOESM8_ESM.xlsx-Extended_Data_Fig_1f-SYMBOL

Paper: PMC9586870 (part 2 of 3)
